Paper: PMC12089627
Gene lists read by software from the paper's tables and supplementary files (Rummagene). Names were converted to human gene symbols, whatever the organism studied; row order is not kept.

Column: 12672_2025_Article_2694.nxml-Table_1-Unnamed_5
Genes (9): CD8B, CTLA4, IL17RA, IL27RA, IRF5, OCA2, STAT4, TBX21, VSIG4
